Source: Rummagene, which extracts columns of genes from supplementary tables. Genes are given as human symbols even where the study used another organism, and not in the table's order.

Genes (2258): NELFCD MTARC1 ABCF1 AKR7A2 GBF1 DERA UBE2G2 HNRNPH2 BCCIP SAR1A MRRF CRABP1 TPRG1L JPT1 SOAT1 SKIC8 NDUFAF7 RCC1L CCT5 CNN3 VAPB NDUFV2 TES NOP9 AGFG1 NUP37 CYB5B HACL1 S100A7 ZMPSTE24 ITGA2 DCPH1 DHCR24 PRPF40A U2AF1 UQCRH BSG NDUFA6 ARID4B RBM8A IPO5 S100P APOD RGL2 UBXN4 LSM14B NAA25 NFS1 GTPBP4 RAP1A DNAJB11 MARS1 NOC4L VDAC3 PAF1 CCDC47 UPF1 RAB35 ARFIP2 PSMD5 GFPT1 HSD17B4 RRP12 ZW10 RPL12 CSTF2 PRRC2B ELOC COPS4 SLC25A22 TPM3 ITPR3 TCERG1 AGL PTPN12 DDX18 PCLAF MACROD1 SRRM2 COX4I1 NHERF1 HSP90B1 GOLPH3 CMBL GNAS AKR1C3 GMDS EMC2 VKORC1 RARS1 ZC3H13 DIAPH1 TRIM44 SMNDC1 SCYL2 SNX6 CLU SNX8 PPP6C ARPC2 NAALAD2 MEMO1 SAP18 UBE2K GPKOW NAXE ZFPL1 CHLSN MRPL21 PPP2R5C ACTB HNRNPA0 ALG9 KHSRP EIF3D FANCD2 UBE2V2 DNAAF5 VPS8 TP53I3 ARF4 CTDSP1 MYDGF CPOX PPME1 MYO1C SPINT1 DTD1 CSNK2A2 NIBAN2 SPAG9 SEC63 MRPS22 AP1M2 MANF KLC1 NUP155 MYG1 PCK2 COX5A CHTOP NUP153 CHMP1A PRMT3 RAD50 TXNRD1 FAM133B CUL4A UFL1 STK38L DAZAP1 PPP1R2 TM9SF2 EIF2AK2 GNB2 COPRS ZCCHC10 USO1 SF1 DCPS HNRNPUL1 SGPL1 SVIL EEF1D CLTA HIBADH IGBP1 UQCRB HIBCH SEC23A MORF4L2 RTN3 PTBP3 MRPL37 MT-ATP6 CALU ARHGAP8 PRDX6 SLC35A4 ATXN2L COPG1 SCML2 IMP3 EIF1AD TUFM C1QBP TRIP4 XYLB ODR4 ARAF CCNY PCID2 ATP1B3 ATP5F1B HADH CPNE1 RPL36AL HINT1 RAB22A PUF60 FASTKD2 PRKAG1 TPX2 IARS1 LMF2 RDX LTV1 DNAJC13 PEX5 RAB39A CDH17 ARFGAP1 TGFBRAP1 RPL30 TMEM41B PLCB1 UQCRQ NUP93 KCTD17 EPB41L1 PRKRIP1 APMAP ARHGEF1 STMN1 PKP2 MTAP EIF2B1 PNP RPS16 HSPH1 CNN2 CLTC NUDT5 TRIM21 PRPF19 GTF2I P4HA1 SF3B6 DNAJA1 CCDC97 MYOF NDUFAF2 DHCR7 ANXA2 PTCD3 DUT ITPA DBNL CIAPIN1 RNH1 SYPL1 CTNNBL1 PARP1 TM9SF3 RPS21 DIPK2A AIMP2 QARS1 ANXA9 PPP1R9B SF3B5 CTTN ANXA13 EIF3G TMEM109 LRRC47 TIMM9 LYPLA1 BRI3BP SPTAN1 CELF1 ARL15 STT3A LRPAP1 RAP1GDS1 FADD SURF4 EPHX1 LUC7L RIN2 UBA6 ERP44 DDX1 PRCP SEC62 IDH3B PPID ALOXE3 NDUFB5 CKAP4 HACD2 PCYOX1 GNAI3 ANXA7 MTCH1 TMPO ASCC2 EIF1B VBP1 REEP4 EIF2B5 STAU1 USP5 CTSB POLD3 TUBA4A GOLT1B FAM3C POLR1C MRPL46 FARSB TBC1D4 MLYCD DYNC1LI2 RETREG3 ZNF207 NAA10 NUCB1 RFC3 CFL2 CTSD NPM3 MT-CO2 VAMP3 UBAP2L RIN1 ACTC1 RPL18 SSR4 GTPBP10 ABHD10 STT3B PXN RPS15 BAX TARDBP CDV3 MRPL19 NOMO2 UFC1 PEX19 GRB2 MOB2 HARS1 PAFAH1B2 RPL7A ALDH1A1 PDLIM7 SMC2 ARHGDIA GAK ABCC11 CERS2 MYL12A GEMIN5 BZW2 PLP2 POR YARS2 GRWD1 PTGES2 GAR1 HAT1 PSMG2 XPO4 DPYSL3 SAMHD1 GALM DDX19B TNPO2 BOLA2 FOCAD CLIC1 ECHS1 PI4K2A ABHD6 PIGK ALDH3A2 GANAB MRPL22 MRPL4 MAPK1 CSTF1 RRP1B VPS33A SEPTIN9 CNDP2 ARF5 AIFM1 POLR2H GLDC ARFIP1 AASDHPPT SRSF2 HACL2 SBDS TFAM PRKAA1 TRAP1 IER3IP1 DDOST FOXK1 ILKAP GORASP2 TUBB2B RRM2 PICALM WDR83 TIPRL TSG101 SRP19 PRP4K KIN DAD1 MYL9 SSR3 XRN2 GLB1 ARL1 DARS2 SCD ANXA11 RPL10 MYADM FUBP1 ALDH18A1 EIF3B SNRPB LMO7 EIF3L ACP1 PIN1 EBP CLNS1A ADK STRAP LSM1 HIKESHI MOGS ACAT2 PIP4K2B EEF1E1 S100A11 RAB14 PPP4C PMM2 NOP16 PRPF8 TTI1 NDC1 ARHGAP1 KRTCAP2 POF1B COPG2 IDH3A WASHC5 PPP1R7 SLC25A11 TIGAR VAT1 TAGLN2 AP2A1 CC2D1A GSS MRPL15 SIRAL2 MTMR2 BID FSCN1 FLNB SRPK1 PARK7 SPTBN1 PSAT1 PDIA4 EIF4E2 AAAS LMAN2 SEC24A ACBD3 THUMPD1 CCDC51 ASNS HMGN2 ANP32A CYSTM1 SPCS2 RPL22 ACAD9 FRG1 CCT8 SUB1 RAB8A CASP8 SLC39A14 MT-CO3 PSMB1 NUP62 TPD52L2 TFB2M VIL1 HNRNPUL2 AMD1 MESD ATP5IF1 GPATCH11 ALG5 EHHADH NDRG2 ACACA RACK1 PDCD2L EXOC7 SART1 YWHAH PPIL4 ANP32E CYP51A1 UQCC2 SRSF9 CAND1 LRRC1 SF3B1 MRPS9 SNRPF SEH1L RPS26 POLDIP2 KTI12 COPS7A LARP4B CYFIP1 PNPLA4 LRP5 VPS37B ASPH RHOG DDX21 HTATIP2 DPP8 LRRK1 MAT2A SRM HSPBP1 SDF2 DHX36 GSTO1 HMGN1 HNRNPLL TOMM22 SRP14 RPL27 PDIA3 SEPTIN7 ACADVL PRKAR2A REEP5 CSNK1A1 SIGMAR1 TICAM2 CAPN1 EWSR1 CWC27 SORD CCDC88C ORMDL1 GOLGB1 PIP4P1 PCMT1 MYO1D GTF2B IGF2R TFG DIS3 OTUB1 CBR1 ZNF622 PTPRS S100A8 MRPL1 ABHD14B HCFC1 MDH1 OAT NSF TYMS APOA1 CAT NAP1L4 SEC61A1 CYP2S1 KLHDC4 SDCBP BAG3 RHOC TKFC CTNNB1 APEX1 KDM1A PSMF1 LETM1 ATP6V1F WDR11 RPIA ABCC2 FNTB BDH1 RBM17 NPEPPS XRCC5 RBFOX2 SAP30BP BAIAP2 ENO1 PRKDC ATP5PB B2M POLR2K VPS26A GYG1 LTA4H LASP1 GTF2F2 CEP164 LIN7C RPSA UCK2 NSUN2 MLST8 ARL6IP4 TMOD3 REEP3 LIMA1 ADI1 VASP ABI1 PRDX2 ORMDL3 PITPNB C15orf40 SUPT6H SNW1 IFI30 CHORDC1 ATP6V0C AHNAK RAB1B FAR1 SPTLC1 ACBD5 TMEM245 HPDL CNOT9 PGD NDUFA9 EIF3J SNRPD1 MAPK13 RIOK2 CCT7 PTP4A1 FASTKD4 PLRG1 COX7A2 PTPN11 FABP5 DCTN3 SEC24C NSFL1C AKAP8L AK2 PIK3CA ATP6V1C1 POGLUT3 FABP1 MYBBP1A CNOT12 MRPL11 SACK1H SERINC1 USP7 EIF2S2 EIF4G2 GGCT TBL2 PPM1G MRTO4 LSM3 JAK1 CYC1 MSMO1 PPIB VPS25 TUBB4A PARS2 HKDC1 C1orf116 KCTD10 MRE11 PAXX ATP5F1C MVD EIF2B4 XPO5 LUC7L3 TIAL1 RPL8 SUCLG2 EHD1 TCEA1 SNF8 S100A6 CBLL1 DNM2 AGPS SLC27A2 TMCO1 NCLN GLOD4 AKR1B1 FLOT2 PPP6R2 UGT1A6 EEF1A2 PAFAH1B1 FAM32A HNMT ANP32B AK4 HSD17B7 PUS7 PKM ATP6V1E1 RPL36 GPN1 MIMS1 EPCAM S100A10 PROM1 RGPD3 CORO1C RFC4 LARP4 HS2ST1 GMEB2 FDX1 ANXA4 ACTR2 CTNND1 DHRSX WDR48 GSPT1 CD9 PACSIN2 RPS5 MYO1B SLC46A1 CUL2 CDC73 PGM1 MRPS23 GSTP1 OSBP HSD17B10 HK2 MRPL12 FUNDC1 YWHAE ACTA2 HM13 AGK PGAM5 RWDD1 SORBS1 CLTCL1 CNP ACAA2 KPNA2 SCO1 HACD3 MATR3 NDUFS1 AIP EIF6 PGM3 NAMPT NUP214 BRAF MDH2 GALNT3 CHID1 CORO1B FAM107B CTSA NUMA1 DLG1 SUCLG1 LTN1 AGPAT5 OGFR COBL RBBP7 ACSL1 HSP90AB1 SEC11A NDUFA8 RAB21 BRIX1 METAP1 BAG6 CBX1 FUNDC2 WDR82 NAT10 ABRACL C11orf58 GPHRA PPP2R2A RALA CLPX SEC22B APRT PCYT1B ASCC3 CLINT1 RRAS2 ACAD8 CAPZA1 CEBPZ CSRP2 COPS3 ARF3 HBS1L PDHX HSPB1 ARF6 RASA1 EMC7 UBXN1 APEH UBAP2 MAVS PPP6R3 ACOT8 LRRFIP2 SDAD1 SAMM50 PPIL1 EPHA2 PIP4K2C NDUFAB1 CCDC6 ELOVL5 SFXN1 DDX6 CRLF3 PSMD10 YWHAB GGCX ACLY HEBP1 NUMB ALDH1B1 CRACD ATP6V0A1 ATOX1 NUP133 EPB41 GCDH PEBP1 PFKM USP9X SLC12A4 ACOT9 TECR LRRFIP1 BTF3L4 UQCRFS1 SF3A3 ANLN STOML2 LBR GRPEL1 SWAP70 CRYBG2 KPNB1 WASHC4 PSMD2 SKA1 ATAD3A DNAJA2 GNG12 UBE2D3 ATP6AP2 FKBP4 SARS2 NDRG3 PLEC SMARCC1 UGT8 ATP6V1A DSG2 SEC31A DNAJC11 COMT DENR FILIP1L GNPNAT1 MAGED2 MTHFD1L JPT2 SLC2A3 RBM22 HMGN3 DDAH1 HIP1R PRR23E WDR1 DOLK AGPAT1 PPP1CC DYNLRB1 MRPS5 ACSL5 NUP35 BCAP29 HSD17B11 IPO7 SLC25A5 NUCKS1 MAIP1 SLC16A1 MTX1 RBM14 FKBP8 ITPKA UBA52 RPRD1B NOP14 TRIR RABL3 ECI1 ACO2 DPAGT1 EIF5B IBA57 SF3B3 PCNP GOT2 PPP1R12A PTRH2 YAP1 SHMT2 TPR VIM INF2 APOE CASK POMP SDHB HP1BP3 HABP4 ATP5F1A NELFA ATP9A CMPK1 ALKBH5 ACTR3 MYLK PCBP1 UXS1 TMED2 DNAJC8 ROCK2 NEDD8 UBAC2 UAP1 PFDN6 OGDH SLC25A10 MLEC PRDX3 METAP2 DPP4 NUP54 LSM14A MRPS28 TAB2 SARNP EIF3K DCDC2 MSN STOM MRPL48 CCT4 DNAJC19 LSM4 HMGA2 TCP1 DPYSL2 POLR2E BASP1 NUP205 PLOD3 MVB12B PRKACA SF3B2 DDX19A RDH14 MRPS10 TGOLN2 SUMO2 RDH11 SPCS3 IQGAP2 COPS2 SORBS3 CDK11B UTRN RAP1B USP22 GPAM TXNL4A COPB1 NUDCD1 CORO7 CAPN2 DBI SLC3A2 TALDO1 ERP29 YTHDF3 PRPF4 PRDX5 YWHAZ HAGH GOSR2 ENOPH1 ZGPAT BAG2 PLBD2 CDC37 MPHOSPH10 HSPA1A MOB3A ERO1A HLA-A PPP1R9A ERMP1 TIMM13 EIF4A1 TMX2 GOLM1 SUPV3L1 HPRT1 MARCKSL1 TMED10 LLPH DERL1 LMNA RBM42 RPS6KA3 DIABLO SYNRG TMED4 NDUFV3 TOMM40 BCAP31 RNF114 OTULINL CCNH POLD2 SLC39A7 HTATSF1 OSTC CARHSP1 PARD3 TIMM44 KIFBP RNF214 CDK1 PEPD LANCL1 S100A16 RTF1 PDZK1 KPNA4 NDRG1 ACAP2 KRT19 CSDE1 TRMT112 MMAB MPZL1 NAA50 PRXL2A RAVER1 VCL PLIN3 PSMG1 MCTS1 OLA1 NCAPD2 CMC1 TRNT1 DDAH2 SEPTIN11 CCNK RANGAP1 LCLAT1 AHSA1 TRIP13 EIF4G1 PPL AHCYL2 BUD23 TWF2 GLO1 CDK5RAP3 MINDY1 ARRB1 WDR26 GDI2 SERPINB1 NTPCR HCLS1 DDX41 PGRMC1 NUCLEOLIN TMED5 PPT1 ACAT1 ATP1A1 MTA2 MARCKS POLDIP3 ATP5PD SNRPA1 GLUL EIF2B2 ATP6V1G1 FUS ATP5MG TMED9 RAB5B TMBIM1 SLC35E1 UBA1 MIF RPL10A CDC5L HMGN4 CPSF2 NMD3 HSD17B12 IQGAP1 ARAP1 COPA PDHA1 TAGLN ISCU PLOD1 GLG1 TMEM205 IMP4 CYB5R3 TRIM28 VTI1B MYO18A UFD1 GPRC5A ACAA1 CRK WARS1 EPRS1 NDUFA7 TPP1 ABCF2 ZNF593 AKT2 PIGS ALDH7A1 CDC27 ZC3H14 DLST AP3B1 SERPINH1 HMGCS1 NDUFA12 TPT1 NUP43 UQCR10 NDUFS2 HIGD1A RNPEP LSM5 HSPA8 PRSS8 PAIP1 RTCB MAP7 UBE2I PRKRA ECI2 CDK7 DAP3 IPO4 TXNDC17 SH3BGRL3 TMEM43 MDN1 PPIF RIPOR3 SELENOI IGF2BP2 RFC5 AGFG2 GSTK1 PPA1 CCT6A ELOB RPL3L CDK6 ADD3 MYCBPAP C6orf132 NT5DC1 RER1 ACTL8 DDX10 HADHB BZW1 FKBP2 ASPSCR1 SUCLA2 KIAA1671 RBM4 CBX3 CPPED1 JAGN1 IRF2BP2 GNPDA1 IPO8 RPL11 ITGB1 CS NF1 CWF19L1 SLC35B1 CAP1 CAST ZYX RBX1 PALM2AKAP2 MRPL51 ERGIC1 RPL27A RBBP4 YIF1A DYNLL2 LSS FN3K RPLP0 ACTL6A RIDA ALYREF RPL15 YKT6 NDE1 CLPTM1 TMSB10 CFAP20 APLP2 EML4 DYSF YIF1B DUSP3 SAAL1 LEO1 GPS1 CHMP4A PAWR AKR1C1 DNM1L LYAR ADD1 NIPSNAP1 TOP2A CIRBP HDAC2 PPP2R1B TELO2 TMEM97 TBL1XR1 SPINT2 ST13 H1-10 EDC4 PSME2 PDCD5 C1orf174 ZNF841 SNU13 DHRS7B GNG5 SNX9 CLTB MDK SNRPB2 HNRNPA3 FKBP3 DPM1 LRRC59 NDUFS3 FAM162A MRPL27 HMGA1 ATP1B1 EIF1AX GCSH MGST1 NELFE RNF113A KGD4 TMEM70 PIK3C2A ERGIC2 DDX39B ATL3 HSPA9 SEPHS1 PPP5C RPS27 NOP58 PROX1 VPS35 CLIC4 PFDN5 TUBA1B RPL38 HEXB AHCY LPCAT3 AMACR STARD10 ACOT13 NXF1 CHEK1 CES1 ATP5F1D LSM2 ARPC5L MVK TMEM33 SNRPD2 UGGT1 AFG3L2 TFRC TBCA ACSL3 ALG1 ATP5MF CCDC134 TMT1B LRCH3 ARMC6 CKAP2 EIPR1 MRPL24 PCYT2 SEC23B ICAM1 RBM27 PSPH ACSL4 ISOC1 ZC3HAV1L HADHA SLC35B2 NAPA SRPRB BYSL CNIH4 PNPT1 RPL26L1 HEXIM1 ACOT7 CDK9 DPP7 ABCB11 CKB LAD1 GHDC TSR1 ENAH MBNL1 SART3 COX6C PNPO CDC26 RAC1 BTF3 CSTF3 SORBS2 NDUFV1 HLA-C NUP107 TUBB STK24 PPP1CB GSK3B SPEF2 NSDHL RAB1A PGLS SCFD1 SLC25A4 GON7 GSK3A CPSF6 CLPTM1L RAB13 TBCB PDS5A S100A13 NCKAP1 ELOVL1 VPS28 HYOU1 FBXO30 MRPL47 SPATS2L GMPS METTL15 AP1S1 SUMF2 SAE1 ZC3HAV1 PTMS BANF1 GTSE1 MRPL44 ERLIN2 SHTN1 LPCAT2 TTLL12 RPLP2 SRP68 GALE ATP6V1H TRIM2 MCCC2 RPS15A DSP RANBP2 ARFGAP3 PSAP FAHD1 SMTN EXOSC8 CTSZ TSNAX TLN1 NCBP2AS2 ARMC8 COPS6 KLC4 SNX2 TMED1 AIMP1 MGST3 PPIL3 HNRNPH1 ECHDC1 GLS MYCBP MCU ZPR1 LONP1 HSPE1 CUL1 HMGCS2 EHD4 G3BP2 KIAA1217 MBOAT7 ARL6IP5 ANKRD17 TXNDC5 FLNA NOC2L NME2 MTDH TNFAIP1 ATP2A2 ARL6IP1 SEC61B YES1 ESPN MISP RAB3A FKBP11 RPS28 ACSF2 NDUFAF4 RANBP3 TMED3 TSLIG1 CCAR2 CSRP1 PCM1 PRKCSH SLC25A13 DDX23 MRPL14 TUBB8 CDC42 CAPNS1 WASL FKBP1A SEPTIN2 MAGT1 CALR RNPS1 UBE2Z ATP5MK HSP90AA1 IDH2 DDX20 TNPO1 FH CALD1 PGAM1 ATP6V1D IDI1 BIRC2 PIN4 MEAK7 ATL2 ALDH9A1 CSNK2A1 CNOT7 GET3 GALK1 NIP7 SUGP1 PIGU SH3BGRL DTYMK AAK1 PGRMC2 RRP9 SFXN3 IPO9 CCAR1 STX3 CEP41 RPL5 S100A4 LAMC1 SNX3 ESYT1 DNPEP U2SURP CDK5RAP1 MGST2 SCAF11 SLC2A1 DHX15 SLC25A15 CARM1 KIF5B RFLNA AP2B1 DPY30 SMN1 PARVB BCAS2 DDX56 DNAJC9 MRPS2 RAD23B ABCD3 SEL1L PPP4R2 TNS3 NACA EIF5 PDAP1 FAM50A HSDL2 PPAT CDC123 ABHD12 ACTN1 NUDT4 RAB6A COX5B RECQL RAB5IF RPN2 PON2 GNA13 STX7 SLC25A1 BET1 CSNK1G3 BUB3 GAMT ETFB SUPT5H SYMPK TJP1 BUD31 PKP3 ARPC1B RBBP9 MTPN EXOSC4 NUP42 OCIAD1 UBE2L3 SDF4 FKBP5 FLOT1 PITPNA C11orf98 SNRPC VAPA PFKL COTL1 ZNRD2 TKT SLC25A24 RHOA SUGT1 NUP160 PPIH ADH5 RAB10 PAAF1 CBX5 GCN1 CHCHD3 ARHGAP28 UCHL5 KHDC4 NAE1 SRPRA FARSA EXOSC3 MRPS7 CAPRIN1 CLUH SNRNP70 PA2G4 IMPDH2 DDA1 H1-3 RANBP1 CHP1 CISD1 PRPF6 DSTN COPS5 BLVRB LRCH1 PAK4 SUMO1 UBFD1 MORF4L1 NMT1 MRPS31 KPNA6 FUBP3 ACTBL2 IARS2 GLMN UFM1 SF3A1 CPSF1 TUBB4B MYH10 LAMB1 PARVA HNRNPF NAA15 NPLOC4 GIPC1 GSR YTHDF2 SPCS1 HDHD5 LSM6 RALB PSIP1 ARHGAP42 IKBIP PAFAH1B3 LGALS3 API5 TFIP11 PAPSS1 TSN ANO10 SRSF11 TIPE1 DDX47 DAPK3 NOSIP PIP4K2A NUCB2 ABCB6 TOP1 TRMT61A CTNNA1 CCDC124 EPB41L5 CTNNA2 MOB4 DLAT GAS2 AP1M1 TRMT6 NIFK ECH1 CANX LAMTOR1 MRPL55 ACO1 LDHA NTMT1 NHEJ1 AFDN RPS12 EXOC1 SEC24D SH3BGRL2 PPP3CA DYNLT3 FAF2 DDB1 MAP2K2 STIP1 ARHGEF6 CYCS XPO7 RAB18 SNTB2 BIN1 BCAT1 PRKAR1A PFKFB3 NDUFAF3 WBP11 ALDH5A1 PRRC1 ME1 TM4SF1 MTX2 PRKCD PPP2R5D CSTB CUTA GBA1 DLD RPL9 PREB DHX9 PDLIM1 NELFB IST1 SNAP23 NIT2 LARP1 U2AF2 TMSB4X CNPY2 PLCB3 PLS1 GPD2 RTCA XPO1 GAPDH CALM3 ARCN1 NSRP1 PSMB2 CTSC FAM184B PLS3 GLUD1 EMC1 FOXA1 PTGES3 IDH1 C19orf53 ETFA LPP UQCRC2 MYL1 S100A14 THEM6 CSE1L FDPS RSL1D1 MOV10 DCAF8 TIMM23 SCP2 NUFIP2 LRBA SPTBN2 RCC2 FLII DCD RPS27L GOSR1 RBIS SHPK TCOF1 MGMT TIMM50 ALAD GNAI2 UGDH ACOX1 HDGF CLPB SCRN1 H2AC6 MAPK3 HEATR5B LUC7L2 SF3A2 COPZ1 QKI RAB11B MRPL50 LNPK NDUFA5 RAB5A DHFR COX6B1 CKS1B PGK1 SYVN1 RCL1 DNAJB6 ANXA5 CSNK2B NANS VPS11 SRP9 TAF4 EIF3A LAP3 MARK2 PFDN4 SGTA RPS24 GFUS HNRNPK RPL4 LMNB1 FLNC ZC3H6 ZC3H15 FDFT1 UMPS ATXN10 COXFA4 MFAP1 EIF4G3 ARL8B SMAP1 RAN JUP GOLIM4 SNRPE CWC22 PELO PCNT PMPCB FBXO22 ARPC4 HMOX2 STAT3 TATDN1 DCAF7 PIGT ACTG1 KDELR2 DARS1 HMGB1 EIF3E EPB41L2 MEST PDCD6IP ARPC5 HCCS TCAF1 ASL SARS1 CIAO2B ATP5MJ SYNPO SDHA COX20 GLRX3 BPNT1 IDE PGP NASP SH3GL1 TM9SF4 RIF1 GPI LSM8 FIG4 ERVMER34-1 TTI2 HNRNPDL PATL1 GPC3 LAMTOR3 GNA11 CACYBP PDLIM2 SSR1 SNRPA TAF15 XPNPEP3 CAPZB CDC23 DPP3 PHYHIP NOPCHAP1 QPCTL NOLC1 PEG10 PMPCA RPL24 TRMT10C NPM1 TMEM263 TK1 CCT3 HNRNPM TUBAL3 NNT UNC45A RSU1 TWF1 CDH1 PPP2R5E MAGOHB RFC2 NAP1L1 CAB39 SLC37A4 VPS16 DRG1 DNAJC1 PDCD6 GPAA1 DHX30 CLASP2 BAIAP2L1 DNAJC7 ALDH2 DFFA RAF1 CAMK2B PGM2 NARS1 ACTN4 TSLIG3A TSFM ALDOC CHCHD6 REEP6 DNAJA3 TNPO3 GRB7 YBX3 PSMD9 NECAP1 TMEM167A RRP15 TPM1 CPVL PAK2 ATIC MTCH2 TOMM70 DCUN1D5 S100A9 LARS1 AGMAT BCAM MRPS27 PES1 ARPC3 RTN4 GRHPR CETN2 FASN HMGB2 DDX27 VPS18 SMYD2 ANKLE2 STXBP2 PYGL RPL7 RBM7 ROMO1 PTPN1 PEX3 SMS IL33R SLC12A2 CISD2 VDAC2 NUP50 SOD2 SLC25A6 STAT1 LYPLA2 POFUT1 TOR1AIP1 RTRAF RRM1 EIF2B3 GTF2F1 AZGP1 PRDX1 MACF1 ESD RTKN PDXK GSN RPS17 SRP72 SET AAGAB ALDOA DPP9 ANAPC7 SULT1A1 ARFGEF2 STEEP1 PDCD10 KATNA1 AKR1A1 CTBP1 TRIM33 CPSF7 SCAF4 HIRIP3 TMEM214 RRBP1 DOCK7 CPNE3 ADSS2 PLPBP UBE2C RBMS1 COPE LGALS2 UBR4 RRP1 RNF121 GART ADAM10 ESYT2 WDR55 PAXBP1 LANCL2 HSPA4 THYN1 PSMD14 ATP5PF PQBP1 UQCC1 NDUFB9 NLRP2 PSMD3 UBE2V1 BLMH UBLCP1 G6PD SACM1L CNPY3 CDK2 PEX16 ARPC1A DCXR CSNK1D GOT1 NOP2 NT5C3A SCCPDH NUDC PDHB SRRM1 SMARCE1 PDLIM5 MRPS18B UBA2 PREP PHAX CARS1 GNB1 TRIM25 PSPC1 CHMP2B PYGB PRPF3 NHP2 RBM39 CAD MTHFD1 PLEKHG3 ENDOD1 NUP98 DDT MKI67 GRK2 MMS19 COPB2 DBN1 FNTA XIAP ATP13A1 ACY1 MPST UCHL1 PIP AAMP VPS29 LMCD1 MTHFD2 SERBP1 SMU1 SLC4A1AP CKAP5 RAB7A ECPAS HYCC1 CUL4B VAMP8 WTAP PFAS NARS2 STMN2 TAX1BP3 PYCR1 UBE4A CFL1 ANK3 CTBP2 RPN1 RPL19 HSD17B2 EPPK1 RAE1 RBM12 HDAC1 EFHD2 UBE2N RAB2A MTREX CFAP43 GPX4 TUBB3 VTA1 COX15 KDELR1 STK26 EEF2 GADD45GIP1 EPN3 UBE2S CNOT1 SERPINB6 KPNA1 IMMT RBMX PLIN2 DIMT1 EMD HEATR3 TPRN PPP2CA ATP5PO QDPR GALNT2 PFDN2 HMCES CMYA5 TPD52 ERG28 SORT1 ECD COQ8A OXSR1 CHMP4B WDR43 ATP6V0D1 UBTF GHITM DNAJC3 TPI1 RAB5C XPNPEP1 UCHL3 SPR SLC1A5 SRSF7 CIAO1 YARS1 PDXDC1 YWHAG AURKA WDR5 PTGR1 HSPD1 SDHAF2 HSPA5 ABCB1 FTO MRPS35 SEC23IP UBE2M LRP2 KRAS AP1S3 RPL23 MRPS34 DNTTIP2 EDF1 UQCRC1 NUTF2 SRP54 VDAC1 DBT CGN SHMT1 NOP56 ATP5ME GNL3 PDIA5 RPS20 RPL17 CYRIB EFTUD2
Column: LSA-2022-01670_TableS2.xlsx-raw_biolrepl_wide_excel-Table_S2_Raw_AP-MS_LFQ_intensity_data_with_biological_triplicates; LSA-2022-01670_TableS3.xlsx-log2_biolrepl_wide_excel-Table_S3_Log2_transformed_AP-MS_data_with_biological_triplicates

Paper: PMC9998658
